Paper: PMC12057940
Gene lists read by software from the paper's tables and supplementary files (Rummagene). Names were converted to human gene symbols, whatever the organism studied; row order is not kept.

Column: pone.0312989.s004.docx-0-Gene
Genes (10): MUC2, SLC9A2, CFTR, RPL4, OCLN, MUC4, TJP1, SLC9A1, SLC9A3, MUC5AC
